Paper: PMC7681971
Gene lists read by software from the paper's tables and supplementary files (Rummagene). Names were converted to human gene symbols, whatever the organism studied; row order is not kept.

Column: 12864_2020_7174_MOESM2_ESM.xlsx-Sheet1-Unnamed_4
Caption: family was widely methylated and mainly distributed in Chr2 and 7 (Supplementary file: Table **S2**)  Additional file 2: Supplementary Table S2. The DMC density of the HOX genes
Genes (36): HOXA1, HOXA10, HOXA11, HOXA13, HOXA2, HOXA3, HOXA4, HOXA5, HOXA6, HOXA7, HOXA9, HOXB1, HOXB13, HOXB2, HOXB3, HOXB5, HOXB6, HOXB7, HOXB8, HOXB9, HOXC11, HOXC12, HOXC13, HOXC5, HOXC6, HOXC8, HOXC9, HOXD1, HOXD10, HOXD11, HOXD12, HOXD13, HOXD3, HOXD4, HOXD8, HOXD9

Column: 12864_2020_7174_MOESM4_ESM.xlsx-Sheet1-Unnamed_2
Caption: and IL-22 were involved in the pathway of Cytokine-cytokine receptor interaction (Supplementary file: Table **S4**)  Additional file 4: Supplementary Table S4.The differentially methylated genes in two pathways
Genes (30): IL12A, IL12B, IL12RB1, IL12RB2, IL13RA1, IL1R1, IL1R2, IL20RA, IL20RB, IL21, IL21R, IL22, IL22RA1, IL22RA2, IL2RA, IL5, IL5RA, IL6, WNT11, WNT16, WNT2, WNT2B, WNT3A, WNT5A, WNT5B, WNT7A, WNT7B, WNT8A, WNT8B, WNT9A

Column: 12864_2020_Article_7174.nxml--Gene_symbol
Caption: specific primers for BSP were designed using MethPrimer 2.0 (http://www.urogene.org/methprimer2) and listed in Table **5**  Primer sequences of genes selected for validation by BSPHOXA3HOXD12DNAH7NPATMTRZFHX3
Genes (6): DNAH7, HOXA3, HOXD12, MTR, NPAT, ZFHX3
